Gene lists read by software from the paper's tables and supplementary files (Rummagene). Names were converted to human gene symbols, whatever the organism studied; row order is not kept.

Genes (2339): SPINDOC, C5, ZFAND5, C3orf70, KCNJ15, ZNF611, AKAP11, ACTR3, CDK13, CAPRIN2, KBTBD2, FBLN7, ARHGEF7, DONSON, MRGPRF, AK5, EZHIP, LRRC3, COQ10B, TRHDE, HLTF, BCL2L13, UEVLD, ESCO2, PAK4, CUX1, S100A10, SHANK2, POLR2L, LAMP1, LAMP5, DGKI, GRIP1, MXRA7, FHIP1B, PTCH1, MSR1, KIAA1755, DCLK2, ZNF776, LRRC14, BLTP3B, MYORG, SPACDR, KCNE5, NGEF, VBP1, LTBP4, MYH9, KIF24, SATB2, CBFA2T2, NUBP1, ATP6V0C, CXCL3, ZNF526, ACBD7, S100A11, LY6K, SEMA3A, HABP4, CLIC2, TRPC3, MINDY3, CDC73, SEC16A, IQGAP1, SGO1, NCOR2, STARD9, RAB9B, TPM1, RIF1, NMT2, E2F1, C2orf72, CDH13, SLC4A8, GNG10, EID1, OBI1, IFT70A, ADNP2, GOLGB1, SCN1B, TEAD1, CDK2AP2, UPF3B, VCPIP1, CDK6, HERC4, ZDHHC5, PIK3C2A, CCN2, PIWIL2, FCHSD1, PLXNB2, AP3M1, ADAMTSL1, RBMX2, TCF19, SUV39H1, ZNF614, SLC25A18, HPSE, NEGR1, RFX8, NET1, ACTRT3, SLC15A4, VPS13C, RBM41, NLRP10, SCX, ACTR8, IGFLR1, C2orf69, COL11A1, ZNRF2, RUFY2, TESK1, EMP2, COPA, SLC25A30, CREM, PFKFB3, CWF19L2, LPIN2, APOBEC3B, NFKB2, PBRM1, EIF3F, WTAP, USP1, UBE2Q2, JMJD1C, GALNT2, SUSD4, CFAP206, AP1S2, ATN1, LRCH3, CORO1C, ANLN, PLPPR1, EXOC6B, PAOX, MIGA1, IMPA1, DLX2, VMA22, AKT1S1, KATNAL2, CLSTN1, NCKAP1, SGCE, ZNF324B, ELMOD1, IRF2BP1, TRDMT1, NASP, PTOV1, UBL3, NTNG2, AP5B1, RARA, AP2A1, MED22, GLIS3, ZNF699, STK10, EFHD2, BHLHE41, C12orf56, MAP3K11, SCARA3, CLSPN, SHROOM1, FAM47E, SNIP1, ZNF180, CDH2, ILRUN, CDCP1, CRCP, TCF24, MAPK7, DOCK11, COPG1, CCL26, MROH6, CIC, SNX15, EMILIN3, TMEM9, SP3, TTC14, STK35, SUMO3, SMG9, BICRA, RASD2, NEURL1B, SMAD7, ITGA3, CCN6, SAMD5, UBE2A, DGCR8, ZNF480, CLN6, RFK, STX4, RBM12B, NKRF, WASHC4, FCMR, C11orf96, KIF17, KLHL15, ST3GAL6, PIERCE1, FBXO46, GORAB, TMEM50B, CIP2A, ESYT3, EFCAB5, VAV2, MYO1C, STEAP2, ATG2A, RRAGC, RBM42, TMEM131, KBTBD8, TLDC2, MAGEA11, CXCL12, RAB5B, CLCN4, ZNF865, MSANTD3, PIP4K2B, H2AZ2, FAR1, ERLEC1, KIF23, EVA1A, RHBDF1, FNDC10, HDAC8, ARHGAP44, ZNF565, TBXA2R, PJA1, RNH1, STK36, BMAL2, ACVR1, SMC1A, RUNDC1, TCP11L1, ZNF70, WNT7B, CAV2, CDH11, P4HB, ZNF367, VAMP3, STRN, RGS17, CTSA, BNC2, TYRP1, HIPK4, TMEM204, MEX3B, CCDC85B, TFG, ZDBF2, PKN2, BIRC2, ENTPD4, SLC25A1, MEOX1, CCDC88A, ARHGAP23, PPP2R5B, ERCC5, NEK7, PTPRD, ZNF586, MGAT1, PHLDA3, A2ML1, CLIC4, LRP12, TM2D2, USP42, ARPC4, THAP10, MAN1A1, RAPH1, TCEAL1, ANTXR2, GLA, EDEM1, TENM3, SYMPK, XKR8, AKIRIN1, TXK, SERTAD3, ARHGEF9, PHF8, NFKBIE, IFT52, ZNF620, CARD9, CLTRN, PHRF1, SNRNP27, JOSD2, LAT2, DLG2, SESTD1, MYBL1, GPR3, LARP6, TUSC3, GALNT1, ETS1, KRABD4, STAT6, RAB23, ZBTB45, BACH1, SNAP25, TPP2, ASXL1, CTSW, SNAPC3, TAB2, LMLN, MFSD11, RTL3, CDC45, MOB2, ARHGAP39, LTN1, AMIGO3, TMIE, RNF217, IFNGR2, DIAPH3, SNX7, SPSB2, BTG3, WNK1, LRMDA, NIBAN1, TXNDC9, ELOVL5, DCBLD1, CHMP1A, ACTC1, LYPD3, LAMC2, SMC4, MFSD1, KDELR2, TMEM167B, RASSF7, NPM2, COPB2, ASRGL1, OSTM1, CMPK1, FCRLA, CHMP4B, FOXD2, SPATA24, PHLDA2, FES, PPM1M, CRISPLD1, NME7, DOCK1, EVA1B, GJC1, ALMS1, FRMPD4, WBP2, C7orf25, RNF103, CACNA2D3, TFAP2E, GNB1, PLCD1, MAN1A2, TECPR1, L3MBTL1, TRIM8, TRIM56, PI4KA, SLC9A6, GYS2, BPNT2, NPTN, EBF3, EMC3, NLRP14, PDGFA, TMEM217, CENPI, CACNB4, STARD13, HSF1, RBM45, AP4B1, TTC28, CD99L2, CDC42BPA, TMEM170A, WNT9A, NUP98, CNNM1, PPP1R12A, PHLDB1, SLC35A2, TMEM39B, LYL1, PCBP4, HIPK2, DRC11, FAH, CD63, ZMYM3, ZNF549, YPEL4, FGF5, TBC1D15, SCARF2, NTAQ1, CTTNBP2NL, GPAT4, SMAP2, CSTF2, B9D2, FAT1, GBF1, EMC10, SUPT5H, TRADD, RABL3, ADAM28, SLC8A1, CDS2, LRRC32, CLTA, MAPRE1, ALDOA, CHKA, TNFRSF1A, PCNX3, CHRAC1, SCAMP5, ITSN2, CLDN12, PIP4P2, XKR9, C16orf46, MCM8, NTF3, TAF9B, MELK, MCM5, EGR3, SPRYD7, FRS2, NOG, BRPF1, CYTH2, DHDDS, SPRING1, B4GALT7, TMTC3, TPCN2, SETD1B, ALS2CL, RAB27A, CENPN, STEEP1, MTCL2, GRK3, MED12, MTFR1L, UNKL, STT3A, EGLN2, RFFL, TAOK1, ZNF227, AGTRAP, VCL, BARD1, ATP6V0D2, BTN2A1, SELENON, ARHGAP21, HMGXB4, MARCKS, CEP170, SMC5, TRIM28, HSD17B11, PPM1K, TAF10, LURAP1, BCL9L, ZNF800, NEXN, KIF4B, NAP1L3, MAGEB17, PURB, JAK1, ERFE, ILK, GPKOW, ENOX2, SERPINB6, ADAM22, SLC30A6, MED15, PIP5K1A, LIN37, LIG4, SIRT2, OXTR, SNX19, TTC38, ABHD11, CCDC14, GAP43, PSMD11, GAB3, MDH1B, G3BP2, TRRAP, FNBP1, SLC2A13, ANXA2, DAP, CREB3L2, ATP2A2, SNAI2, ZNF879, PLEC, SSC4D, C11orf68, PTPN23, UCHL3, HTATSF1, CASK, RHOBTB1, WNT6, FSIP1, RRM1, SACS, RIOK3, KEL, ZSCAN22, ANKLE2, PRR12, COL27A1, PABPC5, LCK, PKIA, MKLN1, KIRREL1, CYB561D2, NDUFA1, ALKBH6, SLC35F5, UVRAG, GNAL, TAF13, USP12, USP8, AKAP12, GDNF, HIPK1, PROC, RNF34, ATRX, ODAD2, RERE, TFAP2C, TRMT9B, ZNF737, ACTA2, SLC7A4, LIN7C, PXDC1, CCDC157, CKM, SVIL, RAD9B, SYNJ2, KCNA7, PALM, BSDC1, MCOLN3, SLC61A1, PTGFRN, ARGLU1, GOLIM4, RBM20, RICTOR, MDFIC, EIF2AK3, SARM1, NOTCH2, PHF6, KRTAP1-5, LIMA1, FLOT2, CPEB1, REST, ETV3, TTC21A, WDR31, ZNF605, FAM20B, APIP, PMEL, CCDC93, KIF4A, VWA5A, LATS2, PPP2CB, ASB9, NR2F2, MAP1A, FGD6, SAP130, POLM, KIFBP, SAMD4B, ZC3H12C, ATRNL1, ABR, HLA-DQB1, SDSL, RAB11FIP2, SCN8A, GOSR2, MARCHF7, PSIP1, DNAJB5, CELSR3, EPB41L4A, SHF, ENC1, CXCL2, SP4, ZNF521, SPAG17, RBMS3, ANXA8L1, GNS, MED13L, EHD1, MICALL1, DPF1, ZDHHC7, TRIP12, ZNF280D, TCTN2, FAM228B, CRACR2B, TAF1B, AAK1, ARF4, TMEM248, CDK2, FDCSP, TRO, RALGPS2, TGFBR1, MANF, DCBLD2, FAM43B, CAPSL, DCUN1D1, RHOA, MGAT4B, CCNDBP1, AFAP1L2, C19orf47, LMTK3, STAM, CDC42, RNF38, SRGAP1, PRKAA1, ZFP82, PPP2R2C, LAS1L, KIFAP3, WBP1L, TRNAU1AP, ZNF765, RASA2, PCDH7, RET, CREBL2, TWIST1, FAM171A2, CDC14B, DUSP9, SLX1A, ABRACL, RESF1, ZBTB20, CALU, TMED4, CKAP4, VPS37C, TMEM127, HOXA9, IQCK, MYLK4, REEP3, GALE, AMOT, RAPGEF1, ARSG, CALM3, TTPA, SCAF1, CRELD2, CCNL1, HAUS7, EFNB1, ANKRD27, MAPK8IP3, TRIO, MAPK14, PLEKHA5, PDS5B, ANO5, HGSNAT, HIP1, SF3B4, GPR180, PRRT2, CCNI, TSR2, UGDH, COL17A1, PCDHA11, PGRMC1, RASGEF1A, MTMR7, STAM2, SRSF1, CCND1, ATG4A, INTS6L, MSN, CARD11, RBM3, STX2, ARHGAP17, MCF2L2, CCDC18, PHYHIP, PPM1E, SMO, EGR2, TNFRSF12A, HDGFL3, CIART, YWHAB, HYCC1, ARHGAP33, GPX8, ANO10, TM9SF3, ALG13, VEGFC, NDRG1, SLC5A3, MYPOP, CKAP2, ING2, RNF112, DIXDC1, FAM110B, RETREG1, MORF4L1, FAT3, FUS, JAM3, CNRIP1, DIS3, NAA40, AMPH, RIPOR1, IQSEC1, TEKT4, STAG2, SLC35A5, HOXA11, MAP3K2, ATAD5, HS3ST3A1, AGO3, CCDC102A, SPTBN1, TRAF2, C2CD4A, RAB13, NETO2, AGRN, ATP2B1, KMT2C, FBXL2, TNIP3, PPP1R13L, NPLOC4, ACTG2, B4GALT1, KDM2A, DNAJC3, ZNF780B, STK38, APEX2, ZDHHC20, C1GALT1, LRRC8C, ACO1, TRAK2, USP9X, DISC1, FZD8, LRFN3, RSPH3, TMEM145, DIAPH2, GJB2, NOD1, ALPK2, ZNF470, ROCK2, RAB22A, ZDHHC17, PICALM, MAP3K12, HAUS5, LEF1, ABAT, LAMC1, DLC1, HIPK3, PDGFC, ARHGEF11, IL32, PDCL, NDUFAF3, ZNF329, KIF18A, E2F8, NACC2, MAPKAPK2, AQR, GPD2, PDZD8, SMG5, CITED2, MATN1, RHOU, INAVA, APOC1, RAP2A, PIGM, FLNA, ATOSB, SPIN1, UBA6, TSC2, SPAG9, ARL13B, VASP, ARHGAP22, TRAF6, CEP97, DNAJB12, BGN, TMF1, PRDM2, CHIC2, SLC16A10, CTR9, IRAK4, MBNL3, IL13RA2, RIMKLA, HSF4, ZNF703, RAB18, PTK2, TATDN2, SDE2, SEC61A2, PRUNE2, UBXN2A, SRSF9, EPN1, ZNF446, TPGS1, ATP11C, PLCXD2, DLX6, BCAP29, PAN3, ELK1, LHFPL6, TMTC1, SLC25A43, MAP4K4, STX3, MASP1, LASP1, KRAS, AKT2, WAPL, CAPRIN1, GEM, TMEM14B, TSPAN9, SAE1, CYP20A1, C1orf185, TFPT, DHDH, TNRC6B, ARL4C, SFMBT2, ERBIN, ADAMTS16, VMA21, EVC, INAFM1, TUBA1A, SEC23IP, SLC2A4RG, DDAH2, CANX, SUN3, TMEM106A, EXT2, RPS27L, MMGT1, PLAC1, DRC8, ARID4B, MYH15, QKI, TSPAN4, FARP1, GOLT1B, TOB2, BLZF1, FAM193A, ZFP30, B3GLCT, LLPH, IPO7, CDC42EP3, POFUT4, CRMP1, NR2C1, CCN1, TSPYL4, XPNPEP1, NFAT5, FMR1, KLHL7, ADD3, LIMK1, ZXDB, SLFN13, ARHGAP35, ZMIZ1, GANAB, RBPMS2, MYL6, PDCD6IP, PLXNB3, SLC39A14, ABL2, SEC14L1, EDC4, CDC42EP2, IRAK1, ITSN1, TASOR, FKBP7, PPP3R1, ACTMAP, TRIP4, CLU, DLG3, ZNF808, ARCN1, CCM2, STK11IP, GDAP2, KRTAP2-3, RAB21, KIAA1586, TNNC2, HOXD1, TBC1D13, NRBP2, ISOC2, GNA12, WDR76, LZTS3, PRDM6, TRIM24, GTSE1, RC3H2, KMT5B, KCNH8, EMD, ELK3, SLC36A4, TNFSF12, FAM50A, SENP1, HOXC13, PRKCA, DZIP1L, TMEM156, EFHC1, WDR1, CRKL, ZDHHC9, GAD1, OPHN1, MOB1A, KLF12, TOLLIP, CCDC184, LETM2, RBFOX2, SUZ12, PAG1, ASPH, PPP6R1, COMMD8, TANK, RTF1, C8orf58, CSRNP2, PTP4A2, GXYLT2, SPG7, RECQL, MEF2A, CDCA7, PAPPA2, GSK3A, FIRRM, ERCC1, RNF215, HHIPL2, LIG1, PIP4K2C, GPR146, NR1H2, ZSWIM8, TCF4, TDRD5, CEP295, MBD5, RMDN2, DTX2, PTGER4, HHIP, RNF2, PLAAT1, SNX13, TTN, CANT1, NUP62CL, CYB5R3, FAM3C, ALDH9A1, TLK1, OTUD7B, CBL, IL31RA, MFHAS1, SHOC2, SDCBP, ZNF302, POT1, SFR1, NEDD4L, NEUROG2, PGM3, ANKS1B, IFNAR1, ANKRD62, SETX, JAKMIP2, SORBS2, MAVS, LYN, CORO2B, GLB1L, AVL9, ARHGAP11A, ZNF704, HNRNPU, ZFX, ZNF728, PPP1R37, ZNF484, ASPHD1, INPP4B, MAP7D3, NAP1L4, ARHGEF1, RALB, TNFRSF19, MON2, GGACT, ERG, YKT6, SCAF8, COX6B1, RTN4, GNAI2, CDIP1, CMAS, TPTE, STK4, ITPR2, RNF128, SIPA1L3, CFAP53, ERGIC2, GAMT, ZNF525, CAPZA2, CACNA1S, ILDR2, POP4, SFT2D2, ABCA7, FUBP1, ZNF711, ZFAND4, RHPN2, USP54, DUSP18, CHODL, ANO6, TK2, PHPT1, CLCF1, TMEM97, SCARB2, NFKBIB, TMEM184B, USP6NL, DCK, HMCN1, ATG7, NSDHL, IRF3, MAGT1, ABHD2, ITGA2B, MMP19, GEMIN7, GEN1, BCL2L12, ARMC8, NIPAL1, TOP2B, SLC35D2, PABIR3, KIDINS220, RAP1A, ADAP2, MECOM, PDZD11, FBXO7, PRPF3, NAIF1, GPR161, LPAR4, ADAM17, UGGT1, AMZ1, LMO7, SC5D, RPS6KA3, MAD1L1, SLC24A3, FKBP9, NECAB1, KDM8, ZKSCAN2, DUSP8, FTSJ1, DGCR2, FOSL1, LACTB2, SRSF2, RABGAP1L, PRKAR1A, TBCB, RLIM, BTBD8, MAPK8IP1, PLPP4, BIK, AP2S1, PCDHA6, PLA2G7, CHCHD7, WSB2, NELL2, PNPLA2, FSTL5, TTC21B, APOA4, CD151, SAR1A, KDM5A, LIN54, RBM43, ZNF628, MYOF, TOR1AIP1, CFAP184, SLX4, CAND1, CORO7, ANK1, BNIP2, PRAG1, AR, SENP5, HOXA2, HSP90B1, SESN3, ZNF529, ZNF444, SLC9A2, KAT6B, ZNF845, LRRC40, SLC71A2, SLC43A3, ZFPM1, HTR2C, RNF113A, ZNF574, ZFAND2A, GBA3, TOR1AIP2, CLPTM1, FRY, CETN2, CNPY4, STXBP5, MACO1, CTSB, KIF5B, DNAH2, DNAJB2, IL23A, BRI3, MTMR11, LRRK2, CLTCL1, XPO1, ZNF350, EIF4G2, UBQLN2, RNF6, ECM1, NKAP, FCRLB, INPPL1, OAZ3, LIMS1, MECP2, YWHAH, FBXO28, VAT1, NEFM, FEZ2, RNF168, NAB2, STAG3, RHOBTB3, ZNF543, ACAP2, UBQLN1, COQ10A, FBXL3, L3MBTL2, TIMM17B, TACC1, C10orf67, PDP1, CPQ, RNPEPL1, PSMD1, NUAK1, ARFGEF1, KLHL35, CDYL2, HUS1, SRGAP2, IRF2BP2, ZYX, RELA, PIP4K2A, RO60, TAX1BP1, MAGI3, RBMXL1, CAT, FBXL7, CD163L1, ESS2, ADPGK, LAMB3, SNCAIP, KNTC1, MSRB1, SNX21, LDHC, IL10RB, GUCY1A2, PNPLA8, SLC12A5, PCDHGB2, ZC4H2, AQP11, DCHS2, BBX, IKBIP, KANK2, ACER3, PLCB3, COPB1, KATNAL1, GTF2F2, APP, EML4, ARMCX5, SURF4, KCTD17, CEP112, BAX, LCOR, QRICH1, ALX4, PVR, KCTD10, SNPH, NAP1L5, SLC35G1, SERPINB8, GULP1, ELP4, GLCCI1, SH3BGRL3, FADS3, BET1L, DYNLT2B, ARHGEF10, BLOC1S3, PCDHAC2, TXNDC11, RTL8A, HEY1, ROGDI, CAPN2, VXN, ZNF223, PROSER3, PIEZO1, EGLN1, HAUS2, OSTF1, PPM1B, PCDHB2, VEZF1, ANKRD28, TMEM220, SORBS3, PCBP1, NAPA, ZNF532, MAMDC2, WRNIP1, ADAM8, VPS41, PITRM1, TMEM255B, GXYLT1, PLEKHM3, SPMIP8, SLC35F3, VEZT, PDE3B, NECAP2, SORCS2, BBIP1, VIRMA, SLC35F6, ELAPOR2, ACTB, RIMS2, TBC1D12, THSD4, ADAMTS14, MON1B, KCNMA1, TTC3, EPG5, ICE1, CDC27, TP53BP2, ANKRD53, BCL9, PCTP, TMEM234, SDF4, CHMP2A, ZSWIM5, GABPA, PDZK1, DLGAP4, PRLR, LHB, DNAH1, SF3B1, ARL6IP6, TRAPPC14, IFT88, NLGN2, RRBP1, EHBP1L1, PTPN12, RPS6KC1, GGH, CAVIN1, PRKAG2, ZFHX4, CAP1, CHRM4, TADA3, MAOA, TMBIM4, ARPC3, MAP4, KCNAB2, ERCC6L2, TRPA1, ULK4, HNRNPUL1, FMO4, MICAL1, SLCO2A1, WDR19, FUBP3, ARHGAP12, FAM194C, ZNF445, ANKRD11, SOAT1, LNX2, USO1, EPB41L3, TM7SF3, ANKIB1, TMEM39A, ASXL3, MYO3A, MGLL, RSF1, ERMAP, MKRN2OS, TCF7L2, ZNF324, PEAK1, CRADD, SLC16A2, CERS5, YY2, ZYG11B, TCFL5, CCP110, PDGFB, PSMD10, BTD, IPO9, DDAH1, COL4A6, ZFAND3, CCNYL1, PWWP3B, RNF115, PCDHA12, MOB1B, MYOCD, ANKFN1, ZNF22, PHYHD1, EGR4, CLN5, POMP, TTYH3, CCDC122, CRPPA, MGARP, RBP1, FN1, IKBKG, USF3, SLC25A37, XRCC1, ZNF260, ROR2, ITGAV, MARK4, MOB4, AFF3, MED25, GPR176, FOXF1, SMC1B, FBXO11, GOLM1, MAP1LC3B2, HSPA13, KLF7, BEND6, RB1, GGNBP2, OPA3, CDC50A, VPS26A, QTMAN, CHST14, TCAF1, GFRA1, PLCG1, CUL2, FAAP24, FIBCD1, GABPB2, DZIP3, PCDH12, PLS3, SELENOW, IGBP1, NSF, LNPK, VRK3, KHDRBS3, TNRC6A, HS3ST1, IL1B, TCF25, WDR7, NOMO1, DNER, CDH15, PRR14L, FBXO3, STON1, PKNOX1, ACVR1C, NCOA2, APOOL, ZNF787, MAPK8IP2, TMEM165, EHD4, LRRC46, CDON, KATNIP, TNF, FMN2, PPP3CB, CLIP2, GNL3L, TRAM2, PDCD5, IL1R2, PIK3CD, PIGT, CAPNS1, PPP1R15A, MLEC, LSM14A, SMC3, ZSWIM6, SYT9, ENPP5, SMARCC2, CSF3, PNRC2, LHX1, RHOG, SP140, TPCN1, BRAF, OGA, TAF15, CCDC80, FOLR1, PDLIM7, AFF2, PANX1, CNN3, BMPR1B, XIAP, MAP4K2, GLG1, WASF2, MAP1LC3B, NT5E, BRD9, ARL6IP1, ZC3H11A, TMEM263, MGAT5B, CMTM6, ZNF862, TBC1D2B, PGM1, STAU2, PITPNM2, TBC1D25, RALY, SFTPD, CDSN, RRAGD, ARHGEF3, SERGEF, PRPS1, MPHOSPH9, NAPG, RNF216, LOXL1, OGDHL, WNT3A, ADAM9, NAGK, GALNT7, GNAZ, MASTL, PDZRN3, FUNDC2, CDK15, ZNF587, COQ8B, ADAM10, TNRC18, SHISAL1, C3orf80, ZNF655, SNTB2, TNKS2, TWF1, N4BP2, OSBPL6, NRGN, SLC45A1, GOLGA3, KHDRBS1, ZNF707, RHOQ, ZNF26, ZFPL1, USP47, BTBD10, ZBTB26, CDK19, HBEGF, ZNF257, NANOS1, RTKN2, EVI2A, FIGNL1, IFFO1, CTHRC1, SLC60A2, POU2F2, ACTR2, INIP, CCDC74A, UHMK1, SIN3A, DYRK1A, CNPY3, TOPBP1, CD72, AAAS, CLTC, NECTIN3, CARMIL2, ZNF674, SLC25A14, HOXB7, CABLES2, GMFG, DNTTIP1, PLOD3, TDRKH, NRAS, SOCS1, NRK, ATF5, IL1RAP, MET, GUSB, ATXN7L3, RAD21L1, STT3B, FRMD8, GGN, ZNF516, TGOLN2, C19orf33, CACNA1B, CHST11, ZNF567, CD180, PAK2, SARDH, SDC2, CBLL1, TOPORS, HOXB6, PPP1R12C, UBA2, BZW1, EPHA8, NCBP1, ZNF112, CTNNB1, DNAAF3, NR2C2, FAABTP, ARHGEF17, CDK16, RSBN1L, INSL3, TALDO1, FAM13B, HCFC1, PKD1, SMURF1, CSNK1G1, ALG11, PCDHB15, CORO1B, HDAC6, STRADB, POGZ, CYB5R4, VCP, LENG1, ZNF79, GCNT2, PPP2R3A, TIPARP, PLXNC1, URGCP, GPATCH1, CD44, MARCHF8, ASL, CHFR, SOD3, PDK1, DRAP1, ASB7, TRIM37, TAOK2, DLX1, BOC, TRIM3, CEP162, OBSCN, ADAMTSL5, SBNO2, TIGD2, DPY19L1, RAP1B, HACE1, GGCX, PTHLH, MOSPD3, OSBPL5, STK32A, ADAMTS3, SERINC3, RPN1, PHLDA1, IGSF1, PYURF, FZD2, DEGS1, FOXJ2, GSDMD, PSMD13, ROS1, VOPP1, TJP1, CREB1, TANC2, RIPK1, LRRC63, NR4A3, FGFR1OP2, LAP3, UBE2Z, ASXL2, SLC4A3, U2AF2, BRIP1, DSEL, RAC1, SLC25A24, ALG12, SLC37A2, WDR97, IGF1R, NFRKB, LGR5, HDAC1, STAT2, STXBP3, DDX3X, ZFP91, RAB5IF, INSYN2B, STOML1, CHMP3, NCAPG2, EOGT, NYAP2, EID2, MINPP1, ENTPD7, SVBP, HOXB5, USP35, SERTAD2, ABCC9, HSPH1, SANBR, SLC22A4, GRN, SMARCA2, TMED9, ARPC1B, ATXN2, PSMD8, MUC7, GCKR, VSIG1, ST6GALNAC6, NPAT, SYNE1, CST6, DENND3, SMARCD3, MORF4L2, TSG101, BCL10, TGFBR2, OSR1, ATXN7, DCLRE1C, ZNF513, ZC3H3, DLL3, GLRX2, TMEM9B, TIMM10B, INKA2, MICU2, TUBA8, SCAND3, TPM3, PSMC4, NAB1, BCAP31, VANGL1, CFAP161, LGALS1, PTGER3, STX12, LRRC49, OSBPL8, LZIC, SP5, USF2, SNAP29, UAP1, ADAMTS6, CALM2, SV2A, KMT2E, BBS9, UXT, ODF2L, RCAN2, ZNF268, CXorf38, GINM1, TBC1D23, DET1, RAB39B, GINS4, SPRED1, DNAJB11, FKBP1B, HERPUD2, FSD1, GFPT1, MAMSTR, NPHP3, PHF3, MGAT5, RGL1, SUCO, PPP2R1A, SCP2, GNAS, CHML, CEP126, ST3GAL2, PRRX1, KIAA0232, ZNF576, CAVIN4, LUZP1, ST6GALNAC5, NGF, SCN9A, SCARF1, UBASH3B, ZNF646, ZBTB41, SSH1, TMEM92, DCUN1D3, ZNF841, CNEP1R1, PIK3CA, LRIG1, MSH2, RPA3, STIM1, NLRP3, MBD6, SNAP23, MYO7B, LDB2, NPC1, CGB7, ALS2, LIX1L, GUCY2C, CHST12, PSMC2, ASAP2, TSC22D1, MIER1, SON, MTMR6, RABGEF1, HOXC4, RUNX2, RBM12, KIF6, MYO5A, F5, CHID1, UFD1, DNAJC16, GPSM3, SOBP, ICA1L, RPGRIP1L, CEP89, ZNF638, SDK2, TMPO, SLC27A1, PACSIN2, AIFM2, MBTPS1, FGFR2, ANGEL2, TUBB3, IFNAR2, MMS22L, CPED1, PLPPR2, DHX34, HIGD1A, IFT25, STK17A, GRK5, PDE4DIP, APLP2, TAF1L, SLC10A3, GJC2, DYNLRB1, BICC1, KCNN3, CCR7, WWC2, ALDH18A1, SPEN, BAHD1, ARF3, ARHGEF35, SHB, ZNF140, CCRL2, IGFBP1, NOMO2, RIC8A, DZANK1, ZC3H4, CSPG5, ZNF84, TMBIM6, B3GALT6, HAAO, ANTXR1, BMP2K, ATG5, SFMBT1, TCEAL2, JAK3, MUC15, PLP2, IRF4, STARD3NL, TGFB1, NAV3, RAP2B, DNAJC1, CFL1, UGP2, DHX40, OR52N2, KLHL5, DPP8, TSGA10, BTG1, ITGB1, RAB5A, CCDC9, SSC5D, SCAF4, IGFBP7, WNT5B, FERMT1, LMF2, PCDHB13, KLHL9, FCHSD2, IGSF11, NKX2-5, WDR62, DLG1, AHNAK, DNASE1L2, RUNX1, ANOS1, MYOM3, RFTN2, ARPC5, ASAP1, BANF1, POLD1, TMEM86B, YIF1B, PRR11, SPTY2D1, HCAR3, UBXN4, SEC31A, KPNA4, MAMDC4, CCDC190, PACS1, MICAL3, GNPTAB, PDLIM5, ADD1, ANKRD61, IGF2BP1, UBQLNL, SLC35A3, MED21, BRD10, ZNF155, PEA15, ABHD16B, LHX5, HDAC10, TTBK2, NF1, PGBD2, SCRN1, RAB11FIP5, CHSY1, BATF3, ZNF304, RNLS, PLCD3, WEE1, TBC1D8B, ERCC6L, CEP164, NCAPD3, FBXO43, CDC16, DPY19L3, RAB3B, TRAK1, TWSG1, ZNF850, TMEM158, SCYL2, KIF5C, RBM14, LIPE, EPC2, ARMC9, PKDCC, STK39, THRB, FZD1, HMGA2, COL19A1, AMOTL2, CD38, SMURF2, MBNL1, MAML2, CEP135, QSER1, ATP6V1H, PRPF31, PPP6R3, ZBED6, KCNE3, CASP2, SLC35C1, SNX12, TCEAL3, DOLK, LRRC39, DBNL, LEPR, HSPA5, CNOT3, ZNF687, BRPF3, CRYBG3, EPM2AIP1, NEK4, SEC62, ZFR, TRAPPC10, EID2B, CFAP52, KCTD20, SLC39A10, PI4K2A, RAB33A, TBK1, TRPM7, RAB6A, CRISP2, LIAT1, SOCS5, DNAJC5, WDR13, CSF2, TCF7L1, CLEC16A, PGBD1, ZFP28, RGS9BP, CTTNBP2, ATP7A, RNF185, ST8SIA6, KCND1, TSEN34, CALHM5, EVI5, ANXA11, FAM111A, RNF113B, NONO, REPS2, MAP2K1, INPP5F, AGT, WIPF2, ACAP3, DNAH6, ATM, SEC61G, EBP, H6PD, WWP1, SLC25A16, CMIP, MRTFA, NUP62, MB21D2, UBE2W, STK17B, CCDC107, TAGLN2, ACBD3, GPR107, GALNT4, DCLK1, ATG12, LEMD3, SLC12A4, PXN, EIF4G3, ZNF697, HERC3, SP9, SENP2, MSTO1, CYTH1, GTF3C6, TAF6, EPDR1, TUBA3C, FAM149B1, ZNF417, ZNF34, NEMP1, NFATC2, BMI1, SEMA4F, TRPM8, CACNA1C, AP1G1, KLF14, EFCAB14, FER1L6, ARHGEF12, SPON2, PURG, ATF2, GNB4, IGDCC4, DNAAF8, SLC24A1, ZER1, FBXO27, LAMA3, SYNJ1, RASAL2, BMPR2, STRBP, EHD2, LAGE3, MCFD2, PPFIBP1, FOXK1, STMP1, ROBO4, TLNRD1, UBA1, FIZ1, PFN4, NHLH2, CBFA2T3, B3GALT1, RNF11, MAGEE1, CRTAC1, PEX26, CCDC22, ARL1, PRKACB, PKIG, ERF, ZXDA, SPATA31H1, CD302, AXL, TOR1A, NXPE3, EXOC1, PHF13, SHROOM4, NSMCE3, STK40, PNKP, CNTN5
Column: 41598_2017_19010_MOESM7_ESM.xlsx-Coding-Unnamed_18
Caption: for both p-values and q-values into protein coding genes (PCG) (Supplementary Tables 4A and **4B**)  Supplementary table 4B

Genes (136): TRDN, HLA-DPA1, CCL2, GIMAP6, HPCAL4, CASP14, DMKN, CXXC5, TREM1, IL15RA, SLC22A3, HRK, IRX4, CADM4, CEACAM6, UNC5B, PALMD, SCNN1A, APOL3, CLK4, MOCS1, GPC4, CD99, DENND1C, S100A5, LIPH, KCNK5, AKR1C3, CPVL, GRAMD1B, FGD3, IRF7, BCL6, H2BC5, KRT13, SPINT1, BEST2, ESPN, C1orf210, PGAP4, S100P, ATP6V1B1, TRAFD1, ST6GALNAC1, NLRC5, DAPK2, KRT9, BIRC3, SLC6A2, GPRC5C, EPHX2, ABTB3, TMPRSS13, CA9, SCNN1G, MAP2K6, RINL, RGS16, VTCN1, PLLP, TJP3, NMU, RHOV, PODXL2, ANGPTL4, AGMO, ERAP2, GPR37, TMPRSS3, PADI2, LYNX1, MSI2, PLA2G2A, CLCA2, SLCO4A1, NEBL, EPGN, TRIM16, IKZF2, RIPOR2, RASAL1, GDPD3, IFITM2, AKR1B15, GJA5, DKK1, ANKLE1, SEMA4G, ANPEP, COL4A4, TRIB2, FBN2, SLITRK6, LPCAT4, CPA6, PLEKHA6, SECTM1, CLEC7A, CADPS2, CDKN1C, ETV1, VGLL1, CASP1, ALPP, ALDH5A1, SEMA6B, KLK9, RSAD2, PLXDC2, GABRP, TMPRSS4, SERPINB13, FZD10, SLC28A3, ALDH3B2, RAB6B, MCF2, NINJ1, P2RX5, KCNJ2, PDE4B, ACSM3, IFIT2, TNXB, SLC16A14, RLBP1, HPDL, PRRT4, SCEL, GCNT3, AKR1C1, RAP1GAP, MYH14, NOTCH3, TMEM125, EPHB3
Column: 41598_2017_19010_MOESM7_ESM.xlsx-Coding-Unnamed_20
Caption: for both p-values and q-values into protein coding genes (PCG) (Supplementary Tables 4A and **4B**)  Supplementary table 4B

Genes (82): CADM1, GPC1, PPARA, C12orf75, PLCH2, SERPINB2, CACNA2D1, HYI, WFS1, RADX, PCOLCE2, RBL1, SH3BP4, FOXD1, HS3ST3B1, AMIGO2, SULF1, TSHZ3, PAQR8, ATL3, THBS2, CDKL5, APLN, KCTD12, DKK3, ESYT1, MAP7D1, CTNNAL1, PALLD, RGS12, DIPK1A, ADAMTS1, ZNF71, TRIM58, PGBD5, RAB36, CKAP2L, CHRM3, TMEM14A, CAV1, HEPHL1, GLI2, LONRF1, SORT1, CLMP, FAM133A, AADACL3, FGFRL1, IL17RD, TYMS, ZNF880, MFAP5, BARX2, CAMK4, TBC1D1, RASGRF1, NRG1, CSMD1, VWC2, RFLNB, CREB5, RNF4, KCNH4, RELL1, GLB1L3, GPR85, RBMX, CCNE2, BCAM, BASP1, NSD2, FEZ1, PLCB1, NRM, SPC25, MSRA, LCP1, ENPP1, FRYL, IL1A, NTAN1, APCDD1L
Column: 41598_2017_19010_MOESM7_ESM.xlsx-Coding-Unnamed_22
Caption: for both p-values and q-values into protein coding genes (PCG) (Supplementary Tables 4A and **4B**)  Supplementary table 4B

Paper: PMC5792437 (part 6 of 66)
